Paper: PMC12551708
Source: Rummagene, which extracts columns of genes from supplementary tables. Genes are given as human symbols even where the study used another organism, and not in the table's order.

Column: sciadv.adu1985.nxml-Table_1-GENE
Genes (7): CTNNB1, DAAM1, HERC2, IRF4, MEF2C, OCA2, SLC45A2
